Source: Rummagene, which extracts columns of genes from supplementary tables. Genes are given as human symbols even where the study used another organism, and not in the table's order.

Genes (6): AIF1 CSF1R CX3CR1 P2RY12 TMEM119 TREM2
Column: 13365_2021_Article_1049.nxml--Marker_gene
Caption: Recent transcriptomic studies have compared human microglia with other myeloid cells (Böttcher et al. **2**)  Overview of microglia-enriched markersTMEM119P2RY12CSF1RCX3CR1TREM2AIF1

Paper: PMC9076745
